Paper: PMC6720959
Source: Rummagene, which extracts columns of genes from supplementary tables. Genes are given as human symbols even where the study used another organism, and not in the table's order.

Column: ijms-20-03979.nxml--Target_mRNA
Caption: The preclinical studies regarding the role of miRNAs in AD are summarized in **Table 1**  A summary of microRNAs (miRNAs) linked to Alzheimer’s disease (AD)APPAPP; BACE1SIRT1BACE1NAV3CACNA1C-VAV1GRM7AMPA and NMDACB2ITPKBTAUSIRT1 and c-FosCRMP-2BDNFATG12ROCK1NRN1P27KIP1PPARγ
Genes (16): APP, ATG12, BACE1, BDNF, CACNA1C, CNR2, DPYSL2, GRM7, IFI27, ITPKB, MAPT, NAV3, NRN1, ROCK1, SIRT1, VAV1
